Source: Rummagene, which extracts columns of genes from supplementary tables. Genes are given as human symbols even where the study used another organism, and not in the table's order.

Genes (27): ADIPOQ AGER AHSG ANPEP ANXA5 B2M CCL2 CCN1 CLU CST3 CXCL1 EGF EGFR IL10 IL1RN IL6 KLK3 MME MMP9 PLAU REN SKP1 THBS1 TNF TNFRSF1A TNFSF12 VEGFA
Column: ijms-24-08228.nxml--Cytokine
Caption: context of AKI [39,40,41]. The full list of significantly regulated cytokines is given in **Table 2**  Summary of the identified cytokines for the early diagnosis of AKIADIPOQCCN1EGFRIL6CCL2THBS1VEGFANPEPB2MCST3DDP4EGFIL1RNKLK3SERPIN3ATNFRSF1ATTF3TNFSF12IL10TNFACXCL1RENCLUMMP9MMEAGERPLAUAHSGANXA5SKP1

Paper: PMC10179415
